Paper: PMC10312886
Gene lists read by software from the paper's tables and supplementary files (Rummagene). Names were converted to human gene symbols, whatever the organism studied; row order is not kept.

Column: media-1.pdf-2-Added
Caption: bound of 0.75, requiring 700 participants with a minimum TB prevalence rate of 10% (**Supplementary Figure 1**)
Genes (22): BATF2 BLK C1QB CD1C DUSP3 ETV7 FCGR1A GAS6 GBP1 GBP2 GBP5 KLF2 SCARF1 SDR39U1 SEPTIN4 SERPING1 STAT1 TAP1 TRAFD1 TRMT2A TUBGCP6 ZNF296
